Paper: PMC10968849
Source: Rummagene, which extracts columns of genes from supplementary tables. Genes are given as human symbols even where the study used another organism, and not in the table's order.

Column: cancers-16-01112.nxml-Table_5-Factor
Genes (6): SERPINB11 SERPINB12 SERPINB3 SERPINB5 SERPINB6 SERPINB9
